Paper: PMC13616804
Source: Rummagene, which extracts columns of genes from supplementary tables. Genes are given as human symbols even where the study used another organism, and not in the table's order.

Column: SupplementaryFile2.xlsx-Supplemental_Table_4B-protein
Genes (664): AARSD1, ABL1, ACAA1, ACE2, ACP5, ACTA2, ACTN2, ACTN4, ACVRL1, ACY1, ACY3, ADAM9, ADAMTS1, ADAMTSL4, ADGRE1, ADM, AGRN, AGXT, AHNAK, AK2, AKR1C4, AKT1S1, ALPP, AMFR, AMPD3, ANGPTL4, ANXA1, ANXA5, APBB1IP, APEX1, APOE, AREG, ARHGEF1, ARHGEF5, ARID4B, ARSA, ASAH1, ASGR1, ASGR2, ASS1, ATOX1, ATP6V1G1, ATRAID, ATXN10, AZU1, B2M, BACC1, BACH1, BAG4, BAIAP2, BATF, BAX, BCL2, BCL2L11, BCL2L15, BCR, BECN1, BLMH, BLNK, BLOC1S3, BNIP3L, BRAP, BRK1, BST2, C19orf12, C1QBP, C1orf116, C2, CA12, CA5A, CALCA, CALCB, CALCOCO2, CAPG, CAPS, CASP1, CASP7, CBS, CC2D1A, CCDC50, CCL15, CCL20, CCL23, CCL3, CCL4, CCL7, CCN2, CCN4, CD177, CD27, CD274, CD300C, CD300E, CD302, CD40, CD63, CD70, CD79B, CDA, CDC26, CDC27, CDCP1, CDH2, CDHR2, CEACAM21, CEACAM3, CEACAM5, CEACAM6, CEACAM8, CEBPA, CEBPB, CELA2A, CEP43, CGN, CHCHD10, CHCHD6, CHEK2, CHGA, CHI3L1, CILP, CIT, CKAP4, CKB, CLEC11A, CLEC4D, CLEC5A, CLGN, CLPP, CLPS, CLSTN2, COCH, COMMD1, COMT, CORO6, COX5B, CPA1, CPB1, CPPED1, CRELD1, CRELD2, CRIM1, CRYGD, CSF1, CSF3, CSRP3, CST3, CST7, CSTB, CTRB1, CTRL, CTSL, CUZD1, CWC15, CX3CL1, CXCL1, CXCL10, CXCL11, CXCL13, CXCL16, CXCL8, CXCL9, CYB5A, DBI, DCTPP1, DDAH1, DDT, DECR1, DFFA, DHPS, DKK1, DMD, DNAJB1, DNAJB14, DNAJC9, DNM3, DNPEP, DTNB, DUT, EBAG9, ECHDC3, ECHS1, ECI2, EDA2R, EDF1, EDN1, EFHD1, EFNA1, EGLN1, EIF4EBP1, ELAVL4, ELN, ELOA, ENAH, EPHA2, EPPK1, EPS8L2, ESM1, ESYT2, EVPL, EXOSC10, FABP1, FABP3, FABP4, FABP5, FAM13A, FBLN2, FBP1, FCAR, FDX1, FDX2, FEN1, FGFBP1, FGFBP3, FGL1, FGR, FKBP4, FKBP5, FMNL1, FOLR1, FOLR3, FOS, FOSB, FOXJ3, FOXO1, FSTL3, FUOM, FUS, FXN, FXYD5, GADD45GIP1, GAST, GATD3, GBP2, GCC1, GCG, GCHFR, GDF15, GFAP, GFER, GFRA1, GGT1, GIGYF2, GIPC2, GLRX, GLRX5, GNPDA1, GOLM2, GOPC, GORASP2, GP2, GPR15LG, GPR37, GPRC5C, GRPEL1, GSR, GYS1, GZMB, GZMH, HAO1, HAVCR1, HAVCR2, HCLS1, HDGF, HDGFL2, HEXIM1, HGF, HHEX, HIP1R, HMOX2, HNMT, HNRNPK, HNRNPUL1, HRC, HS3ST3B1, HSBP1, HSD17B14, HSPA1A, HSPA2, HSPB1, HSPB6, ICA1, IFI30, IFNL1, IFT20, IGFBP2, IGFBP4, IGFBPL1, IGSF9, IL15, IL15RA, IL16, IL17RB, IL18R1, IL19, IL1RN, IL33R, IL4R, IL5RA, IL6, IL6R, ILKAP, IMMT, INPP5D, INSL4, INSL5, IPCEF1, IRAK1, ITGB6, ITIH3, ITPR1, JPT2, JUN, KCTD5, KIF1C, KIF22, KLF4, KLK4, KLRD1, KRT18, KRT19, KYNU, L3HYPDH, LAIR1, LAIR2, LAMB1, LAMP3, LAP3, LARP1, LATS1, LAYN, LBR, LCN2, LCP1, LDLR, LEO1, LEP, LETM1, LGALS9, LIF, LILRA5, LILRB4, LMNB1, LMNB2, LMOD1, LONP1, LPA, LPL, LRCH4, LRP1, LRPAP1, LRRFIP1, LSP1, LTBP2, LTBP3, LTBR, LYAR, LYSMD3, MAD1L1, MAMDC2, MAP2, MAP2K1, MAPK9, MARS1, MATN3, MAX, MB, MCEMP1, MCFD2, MDK, METAP2, MFGE8, MGMT, MIF, MKI67, MLN, MME, MMP3, MMP8, MMP9, MNDA, MOCS2, MORC3, MPHOSPH8, MPO, MSLN, MSR1, MTDH, MTIF3, MTUS1, MUC13, MVK, MYBPC1, MYDGF, MYL1, MYL11, MYL3, MYOM3, MZB1, NAA10, NACC1, NADK, NAMPT, NBN, NCF2, NCR3LG1, NECTIN2, NEFL, NFKBIE, NFU1, NFYA, NHERF2, NID2, NMI, NMNAT1, NOS1, NOS3, NPC2, NPL, NPM1, NPPB, NPTX2, NRTN, NSFL1C, NT5C1A, NT5E, NUB1, NUDC, NUDT16, NUDT5, NUMB, OCLN, OGFR, OLFM4, OLR1, ORM1, OSM, OTUD7B, PACS2, PADI2, PAG1, PAGR1, PALM, PALM2AKAP2, PALM3, PARP1, PAXX, PCBD1, PCYT2, PDAP1, PDCD5, PDZK1, PFKFB2, PGD, PGLYRP1, PHLDB1, PHYKPL, PIK3AP1, PIK3IP1, PILRB, PKD2, PLA2G1B, PLA2G2A, PLAT, PLAUR, PMS1, PODXL2, POLR2F, PPL, PPP1R2, PPP1R9B, PQBP1, PRDX3, PREB, PRKAR1A, PRKAR2A, PRKRA, PROK1, PRR4, PRSS2, PRSS8, PRTN3, PRUNE2, PSAP, PSIP1, PSMD1, PTGES2, PTH, PTN, PTP4A3, PTPN1, PTS, PTX3, PXN, RAB44, RAD23B, RALY, RASSF2, RBFOX3, RBM17, RBM19, RCC1, REEP4, REG1A, REG1B, REG3A, RELT, RETN, RIDA, RIGI, RNASE1, RNASE10, RNASE3, RNASE6, RPL14, RRM2, RRM2B, RSPO1, RSPO3, S100A11, S100A12, S100P, SAFB2, SAMD9L, SART1, SATB1, SCAMP3, SCARA5, SCARB2, SCLY, SDC1, SDCCAG8, SEL1L, SEMA3G, SEPTIN8, SERPINA3, SERPINB1, SERPINB8, SERPINB9, SERPINI2, SETMAR, SFRP1, SFTPD, SHISA5, SIGLEC1, SIGLEC10, SIL1, SIRPB1, SLC16A1, SLC39A14, SLC39A5, SLMAP, SMARCA2, SMNDC1, SMOC1, SNAPIN, SNCG, SNRPB2, SNX9, SOD2, SORBS1, SPINK1, SPINT2, SPOCK1, SPON1, SPON2, SPP1, SPTLC1, SRP14, SRPK2, SSB, SSC5D, SSNA1, STAT2, STAT5B, STC1, STK11, STK24, STOML2, STX6, SULT2A1, SUOX, SWAP70, TALDO1, TAX1BP1, TBCA, TCN2, TCOF1, TDO2, TDRKH, TFF1, TFF2, TFF3, TFPI2, TGFA, THBD, TIMM8A, TIMP1, TIMP4, TINAGL1, TK1, TMSB10, TNFAIP2, TNFRSF10A, TNFRSF10B, TNFRSF10C, TNFRSF11A, TNFRSF12A, TNFRSF14, TNFRSF1A, TNFRSF1B, TNFRSF6B, TNFRSF8, TNFSF13, TNFSF14, TOMM20, TOP2B, TOR1AIP1, TP53BP1, TP53I3, TPD52L2, TPR, TREM2, TRIAP1, TRIM24, TRIM5, TSLP, TSPAN1, TST, TXLNA, TXNDC5, TXNRD1, UBE2L6, UBXN1, ULBP2, USO1, USP25, USP28, VAMP5, VCAN, VEGFA, VIM, VMO1, VNN2, VSIG2, VSIG4, VSTM1, VTI1A, VWA1, VWF, WARS1, WASHC3, WDR46, WFDC2, WWP2, XRCC4, YAP1, YTHDF3, ZBP1, ZBTB16, ZBTB17, ZCCHC8, ZFYVE19, ZHX2, ZNRD2

Column: SupplementaryFile2.xlsx-Supplemental_Table_7-Protein_Olink
Genes (463): ABL1, ACP5, ACTA2, ACTN2, ACVRL1, ADAM9, ADAMTS1, ADAMTSL4, ADM, AGRN, AHNAK, AK2, AMFR, AMOT, ANGPTL4, ANXA5, APBB1IP, APEX1, APOA4, AREG, ARHGEF1, ARHGEF5, ARID4B, ASGR1, ASGR2, ATP6V1G1, ATRAID, AZU1, B2M, BACC1, BACH1, BAG4, BAX, BCL2, BCL2L15, BCR, BECN1, BGLAP, BLMH, BLOC1S3, BNIP3L, BRAP, BRK1, C1orf116, CA12, CA5A, CALCA, CALCB, CALCOCO2, CAPG, CASP1, CASP7, CC2D1A, CCL15, CCL22, CCL23, CCL7, CCN2, CCN4, CD1C, CD27, CD274, CD300C, CD300E, CD302, CD40, CD70, CD79B, CDA, CDC26, CDH2, CEACAM21, CEBPA, CEBPB, CEP43, CGN, CHAD, CHCHD10, CHCHD6, CHEK2, CHGA, CKAP4, CKB, CLEC11A, CLEC4C, CLEC4D, CLEC5A, CLGN, CLPP, CLSTN2, COCH, COMMD1, COMT, CPA4, CPPED1, CRELD1, CRELD2, CRIM1, CSF1, CSRP3, CST3, CSTB, CTSL, CX3CL1, CXCL10, CXCL13, CXCL16, CXCL8, DBI, DCTPP1, DDAH1, DDT, DFFA, DHPS, DKK1, DNAJB1, DNAJB14, DNAJC9, DNM3, DNPEP, EBAG9, EDA2R, EDF1, EDN1, EFHD1, EFNA1, EGLN1, EIF4EBP1, ELN, ELOA, ENAH, EPHA2, EPS8L2, ESM1, EVPL, FABP1, FABP3, FABP4, FABP5, FASLG, FBLN2, FBP1, FDX1, FDX2, FETUB, FGFBP1, FGFBP3, FGL1, FKBP4, FKBP5, FMNL1, FOLR1, FOSB, FOXJ3, FOXO1, FSTL3, FUOM, FUS, FXYD5, GADD45GIP1, GCHFR, GDF15, GFER, GIGYF2, GIPC2, GNPDA1, GOLM2, GORASP2, GP2, GPR15LG, GPR37, GPRC5C, GRPEL1, GSR, GZMB, GZMH, HAVCR1, HAVCR2, HCLS1, HDGF, HDGFL2, HGF, HIP1R, HMOX2, HNMT, HNRNPUL1, HRC, HRG, HS3ST3B1, HSBP1, HSPA1A, HSPA2, HSPB6, ICA1, IFI30, IFNL1, IGDCC4, IGFBP2, IGFBP3, IGFBP4, IGFBPL1, IL15, IL15RA, IL16, IL18R1, IL33R, IL4R, IL6, ILKAP, IMMT, INPP5D, INSL5, IPCEF1, IRAK1, JPT2, JUN, KCTD5, KIF1C, KLF4, KLK7, KRT19, KYNU, LAIR1, LAMB1, LAMP3, LAP3, LAYN, LBR, LCN2, LCP1, LETM1, LGALS9, LILRA5, LILRB4, LMNB1, LMNB2, LMOD1, LONP1, LPL, LRCH4, LRP1, LRPAP1, LRRFIP1, LRRN1, LSP1, LTBP2, LTBR, MAD1L1, MAMDC2, MAP2, MAP2K1, MAPK9, MATN3, MAX, MB, MCFD2, MDK, MIF, MLN, MMP3, MMP8, MNDA, MOCS2, MORC3, MPO, MSR1, MSTN, MTDH, MTIF3, MTUS1, MYBPC1, MYDGF, MYL1, MYL11, MYL3, MZB1, NADK, NBN, NCF2, NECTIN2, NEFL, NFKBIE, NFU1, NFYA, NHERF2, NMI, NMNAT1, NOS1, NPC2, NPM1, NPTX2, NSFL1C, NT5C1A, NTF3, NUDT5, NUMB, OCLN, OGFR, OSM, OTUD7B, PACS2, PADI2, PAG1, PALM, PALM2AKAP2, PARP1, PAXX, PCBD1, PDCD5, PDZK1, PGLYRP1, PHLDB1, PHYKPL, PIK3IP1, PKD2, PLA2G2A, PLAUR, PMS1, POLR2F, PPL, PPP1R2, PPP1R9B, PQBP1, PRDX3, PREB, PROK1, PRSS8, PRUNE2, PSAP, PSIP1, PTGES2, PTN, PTP4A3, PTS, PTX3, PXN, RAB44, RALY, RASSF2, RBFOX3, RBM17, RBM19, RCC1, REG1A, REG1B, RELT, RIDA, RIGI, RNASE1, RNASE10, RNASE6, RPL14, RRM2, RRM2B, RSPO1, RSPO3, S100A12, S100P, SAFB2, SART1, SATB1, SCARA5, SCARB2, SDC1, SDCCAG8, SEL1L, SEPTIN8, SERPINA3, SERPINB8, SFRP1, SFRP4, SHISA5, SIGLEC10, SIRPB1, SLC39A14, SLC39A5, SLMAP, SMNDC1, SMOC1, SNCG, SNRPB2, SNX9, SOD2, SORBS1, SPINK1, SPINT2, SPOCK1, SPON1, SPON2, SPP1, SPTLC1, SRP14, SRPK2, STAT2, STAT5B, STC1, STK11, STK24, SUOX, SWAP70, TALDO1, TBCA, TCOF1, TDO2, TDRKH, TFF1, TFF2, TFF3, TGFA, THBD, TIMP1, TIMP4, TINAGL1, TK1, TMSB10, TNFAIP2, TNFRSF10A, TNFRSF10B, TNFRSF11A, TNFRSF12A, TNFRSF14, TNFRSF1A, TNFRSF1B, TNFRSF6B, TNFRSF8, TNFSF11, TNFSF13, TOMM20, TOP2B, TOR1AIP1, TP53I3, TPD52L2, TPR, TREM2, TRIAP1, TXLNA, TXNDC5, TXNRD1, UBE2L6, UBXN1, USO1, USP25, USP28, VCAN, VEGFA, VMO1, VSIG2, VSIG4, VTI1A, VWA1, WARS1, WASHC3, WDR46, WFDC2, WWP2, XRCC4, YAP1, ZBP1, ZBTB16, ZBTB17, ZCCHC8, ZFYVE19, ZHX2

Column: SupplementaryFile2.xlsx-Supplemental_Table_7-Protein_IPA
Genes (461): ABL1, ACP5, ACTA2, ACTN2, ACVRL1, ADAM9, ADAMTS1, ADAMTSL4, ADM, AGRN, AHNAK, AK2, AMFR, AMOT, ANGPTL4, ANXA5, APBB1IP, APEX1, APOA4, AREG, ARHGEF1, ARHGEF5, ARID4B, ASGR1, ASGR2, ATP6V1G1, ATRAID, AZU1, B2M, BACC1, BACH1, BAG4, BAX, BCL2, BCL2L15, BCR, BECN1, BGLAP, BLMH, BLOC1S3, BNIP3L, BRAP, BRK1, C1orf116, CA12, CA5A, CALCA, CALCB, CALCOCO2, CAPG, CASP1, CASP7, CC2D1A, CCL15, CCL22, CCL23, CCL7, CCN2, CCN4, CD1C, CD27, CD274, CD300C, CD300E, CD302, CD40, CD70, CD79B, CDA, CDC26, CDH2, CEACAM21, CEBPA, CEBPB, CEP43, CGN, CHAD, CHCHD10, CHCHD6, CHEK2, CHGA, CKAP4, CKB, CLEC11A, CLEC4C, CLEC4D, CLEC5A, CLGN, CLPP, CLSTN2, COCH, COMMD1, COMT, CPA4, CPPED1, CRELD1, CRELD2, CRIM1, CSF1, CSRP3, CST3, CSTB, CTSL, CX3CL1, CXCL10, CXCL13, CXCL16, CXCL8, DBI, DCTPP1, DDAH1, DDT, DFFA, DHPS, DKK1, DNAJB1, DNAJB14, DNAJC9, DNM3, DNPEP, EBAG9, EDA2R, EDF1, EDN1, EFHD1, EFNA1, EGLN1, EIF4EBP1, ELN, ELOA, ENAH, EPHA2, EPS8L2, ESM1, EVPL, FABP1, FABP3, FABP4, FABP5, FASLG, FBLN2, FBP1, FDX1, FDX2, FETUB, FGFBP1, FGFBP3, FGL1, FKBP4, FKBP5, FMNL1, FOLR1, FOSB, FOXJ3, FOXO1, FSTL3, FUOM, FUS, FXYD5, GADD45GIP1, GCHFR, GDF15, GFER, GIGYF2, GIPC2, GNPDA1, GOLM2, GORASP2, GP2, GPR15LG, GPR37, GPRC5C, GRPEL1, GSR, GZMB, GZMH, HAVCR1, HAVCR2, HCLS1, HDGF, HDGFL2, HGF, HIP1R, HMOX2, HNMT, HNRNPUL1, HRC, HRG, HS3ST3B1, HSBP1, HSPA2, HSPB6, ICA1, IFI30, IFNL1, IGDCC4, IGFBP2, IGFBP3, IGFBP4, IGFBPL1, IL15, IL15RA, IL16, IL18R1, IL33R, IL4R, IL6, ILKAP, IMMT, INPP5D, INSL5, IPCEF1, IRAK1, JPT2, JUN, KCTD5, KIF1C, KLF4, KLK7, KRT19, KYNU, LAIR1, LAMB1, LAMP3, LAP3, LAYN, LBR, LCN2, LCP1, LETM1, LGALS9, LILRA5, LILRB4, LMNB1, LMNB2, LMOD1, LONP1, LPL, LRCH4, LRP1, LRPAP1, LRRFIP1, LRRN1, LSP1, LTBP2, LTBR, MAD1L1, MAMDC2, MAP2, MAP2K1, MAPK9, MATN3, MAX, MB, MCFD2, MDK, MIF, MLN, MMP3, MMP8, MNDA, MOCS2, MORC3, MPO, MSR1, MSTN, MTDH, MTIF3, MTUS1, MYBPC1, MYDGF, MYL1, MYL11, MYL3, MZB1, NADK, NBN, NCF2, NECTIN2, NEFL, NFKBIE, NFU1, NFYA, NHERF2, NMI, NMNAT1, NOS1, NPC2, NPM1, NPTX2, NSFL1C, NT5C1A, NTF3, NUDT5, NUMB, OCLN, OGFR, OSM, OTUD7B, PACS2, PADI2, PAG1, PALM, PALM2AKAP2, PARP1, PAXX, PCBD1, PDCD5, PDZK1, PGLYRP1, PHLDB1, PHYKPL, PIK3IP1, PKD2, PLA2G2A, PLAUR, PMS1, POLR2F, PPL, PPP1R2, PPP1R9B, PQBP1, PRDX3, PREB, PROK1, PRSS8, PRUNE2, PSAP, PSIP1, PTGES2, PTN, PTP4A3, PTS, PTX3, PXN, RAB44, RALY, RASSF2, RBFOX3, RBM17, RBM19, RCC1, REG1A, REG1B, RELT, RIDA, RIGI, RNASE1, RNASE10, RNASE6, RPL14, RRM2, RRM2B, RSPO1, RSPO3, S100A12, S100P, SAFB2, SART1, SATB1, SCARA5, SCARB2, SDC1, SDCCAG8, SEL1L, SEPTIN8, SERPINA3, SERPINB8, SFRP1, SFRP4, SHISA5, SIGLEC10, SIRPB1, SLC39A14, SLC39A5, SLMAP, SMNDC1, SMOC1, SNCG, SNRPB2, SNX9, SOD2, SORBS1, SPINK1, SPINT2, SPOCK1, SPON1, SPON2, SPP1, SPTLC1, SRP14, SRPK2, STAT2, STAT5B, STC1, STK11, STK24, SUOX, SWAP70, TALDO1, TBCA, TCOF1, TDO2, TDRKH, TFF1, TFF2, TFF3, TGFA, THBD, TIMP1, TIMP4, TINAGL1, TK1, TNFAIP2, TNFRSF10A, TNFRSF10B, TNFRSF11A, TNFRSF12A, TNFRSF14, TNFRSF1A, TNFRSF1B, TNFRSF6B, TNFRSF8, TNFSF11, TNFSF13, TOMM20, TOP2B, TOR1AIP1, TP53I3, TPD52L2, TPR, TREM2, TRIAP1, TXLNA, TXNDC5, TXNRD1, UBE2L6, UBXN1, USO1, USP25, USP28, VCAN, VEGFA, VMO1, VSIG2, VSIG4, VTI1A, VWA1, WARS1, WASHC3, WDR46, WFDC2, WWP2, XRCC4, YAP1, ZBP1, ZBTB16, ZBTB17, ZCCHC8, ZFYVE19, ZHX2

Column: SupplementaryFile2.xlsx-Supplemental_Table_8-Protein
Genes (48): ACAA1, ACTA2, CALCA, CASP7, CCL20, CCL22, CCL3, CCL7, CD177, CDA, CEACAM8, CEBPB, CKAP4, CSTB, CXCL10, CXCL13, CXCL8, FCAR, HMOX2, IL15, IL1RN, IL33R, IL6, IL6R, JUN, LAIR1, LIF, MAP2K1, MMP8, MPO, NFKBIE, OLFM4, OLR1, OSM, PLAUR, PROK1, PTX3, RAB44, S100A12, SERPINA3, SRP14, TGFA, TNFRSF10B, TNFRSF1A, TNFRSF1B, TNFSF14, VIM, ZBP1

Column: SupplementaryFile2.xlsx-Supplemental_Table_10-Protein
Genes (797): AARSD1, ABL1, ACAA1, ACE2, ACP5, ACTA2, ACTN2, ACTN4, ACVRL1, ACY1, ACY3, ADAM12, ADAM9, ADAMTS1, ADAMTSL4, ADGRE1, ADM, AGR3, AGRN, AGXT, AHNAK, AHSG, AK2, AKR1C4, AKT1S1, ALPP, AMFR, AMOT, AMPD3, ANGPTL4, ANXA1, ANXA2, ANXA5, APBB1IP, APEX1, APLP1, APOA4, APOC1, APOE, APOF, APOL1, AREG, ARHGEF1, ARHGEF5, ARID4B, ARSA, ASAH1, ASGR1, ASGR2, ASPSCR1, ASS1, ATOX1, ATP6V1G1, ATRAID, ATXN10, ATXN2, AZU1, B2M, BACC1, BACH1, BAG4, BAIAP2, BATF, BAX, BCL2, BCL2L11, BCL2L15, BCR, BECN1, BGLAP, BLMH, BLNK, BLOC1S3, BMP4, BNIP3L, BPIFA2, BRAP, BRK1, BST2, C19orf12, C1QBP, C1QL2, C1orf116, C2, CA12, CA5A, CALB1, CALCA, CALCB, CALCOCO2, CAPG, CAPS, CARHSP1, CASP1, CASP7, CAT, CBLIF, CBLN4, CBS, CC2D1A, CCDC50, CCL13, CCL15, CCL20, CCL22, CCL23, CCL3, CCL4, CCL7, CCN2, CCN4, CD177, CD1C, CD27, CD274, CD300C, CD300E, CD300LF, CD302, CD40, CD6, CD63, CD70, CD79B, CDA, CDC26, CDC27, CDCP1, CDH2, CDH3, CDHR2, CDON, CDSN, CEACAM16, CEACAM21, CEACAM3, CEACAM5, CEACAM6, CEACAM8, CEBPA, CEBPB, CELA2A, CEP43, CGN, CHAD, CHCHD10, CHCHD6, CHEK2, CHGA, CHI3L1, CILP, CIT, CKAP4, CKB, CLEC11A, CLEC3B, CLEC4C, CLEC4D, CLEC5A, CLEC7A, CLGN, CLPP, CLPS, CLSTN1, CLSTN2, COCH, COL6A3, COLEC12, COMMD1, COMT, CORO6, COX5B, CPA1, CPA4, CPB1, CPPED1, CPQ, CPVL, CR2, CRELD1, CRELD2, CRH, CRIM1, CRYGD, CSF1, CSF3, CSRP3, CST3, CST7, CSTB, CTRB1, CTRL, CTSL, CUZD1, CWC15, CX3CL1, CXADR, CXCL1, CXCL10, CXCL11, CXCL13, CXCL16, CXCL8, CXCL9, CYB5A, DBI, DCTPP1, DDAH1, DDT, DECR1, DFFA, DHPS, DKK1, DMD, DNAJB1, DNAJB14, DNAJC9, DNM1, DNM3, DNPEP, DSG4, DTNB, DUT, EBAG9, ECHDC3, ECHS1, ECI2, EDA2R, EDF1, EDN1, EFCAB14, EFHD1, EFNA1, EFNA4, EGLN1, EIF4B, EIF4EBP1, ELAVL4, ELN, ELOA, ENAH, ENPP6, ENSA, EPHA2, EPPK1, EPS8L2, ESM1, ESYT2, EVPL, EXOSC10, FABP1, FABP2, FABP3, FABP4, FABP5, FABP6, FABP9, FAM13A, FASLG, FBLN2, FBP1, FCAR, FDX1, FDX2, FEN1, FETUB, FGFBP1, FGFBP3, FGL1, FGR, FKBP4, FKBP5, FLT3LG, FMNL1, FNDC1, FOLR1, FOLR3, FOS, FOSB, FOXJ3, FOXO1, FSTL3, FUOM, FUS, FXN, FXYD5, GADD45GIP1, GAL, GAST, GATD3, GBP2, GCC1, GCG, GCHFR, GDF15, GDF2, GFAP, GFER, GFRA1, GFRA3, GGH, GGT1, GIGYF2, GIPC2, GLOD4, GLRX, GLRX5, GLYR1, GM2A, GNPDA1, GOLM2, GOPC, GORASP2, GP2, GPC5, GPR15LG, GPR37, GPRC5C, GRPEL1, GSR, GUK1, GYS1, GZMB, GZMH, HAO1, HAVCR1, HAVCR2, HCLS1, HDGF, HDGFL2, HEXIM1, HGF, HHEX, HIP1R, HMCN2, HMOX2, HNMT, HNRNPK, HNRNPUL1, HRC, HRG, HS3ST3B1, HSBP1, HSD17B14, HSPA1A, HSPA2, HSPB1, HSPB6, ICA1, IFI30, IFNL1, IFT20, IGDCC4, IGFBP1, IGFBP2, IGFBP3, IGFBP4, IGFBPL1, IGSF9, IL15, IL15RA, IL16, IL17F, IL17RB, IL18R1, IL18RAP, IL19, IL1RN, IL33R, IL4R, IL5RA, IL6, IL6R, ILKAP, IMMT, INPP5D, INSL4, INSL5, IPCEF1, IRAK1, ITGA11, ITGAV, ITGB6, ITGB7, ITIH3, ITPR1, JPT2, JUN, KCTD5, KIF1C, KIF22, KIT, KLF4, KLK10, KLK14, KLK4, KLK7, KLK8, KLRD1, KRT18, KRT19, KYNU, L3HYPDH, LAIR1, LAIR2, LAMB1, LAMP3, LAP3, LARP1, LATS1, LAYN, LBR, LCN2, LCP1, LDLR, LEO1, LEP, LETM1, LGALS9, LIF, LILRA5, LILRB4, LMNB1, LMNB2, LMOD1, LONP1, LPA, LPL, LRCH4, LRP1, LRPAP1, LRRFIP1, LRRN1, LSP1, LTA, LTBP2, LTBP3, LTBR, LY75, LYAR, LYPD1, LYPD3, LYSMD3, MAD1L1, MAMDC2, MAP2, MAP2K1, MAPK9, MARS1, MATN3, MAX, MB, MCEMP1, MCFD2, MDK, METAP2, MFGE8, MGMT, MIF, MKI67, MLN, MME, MMP3, MMP8, MMP9, MNDA, MOCS2, MORC3, MPHOSPH8, MPO, MSLN, MSR1, MSTN, MTDH, MTIF3, MTUS1, MUC13, MVK, MXRA8, MYBPC1, MYDGF, MYL1, MYL11, MYL3, MYL4, MYOM3, MZB1, NAA10, NACC1, NADK, NAMPT, NBN, NCF2, NCR3LG1, NECTIN2, NECTIN4, NEFL, NFKBIE, NFU1, NFYA, NHERF2, NID2, NMI, NMNAT1, NMT1, NOP56, NOS1, NOS3, NPC2, NPL, NPM1, NPPB, NPTX2, NRTN, NSFL1C, NT5C1A, NT5E, NTF3, NUB1, NUDC, NUDT16, NUDT5, NUMB, OCLN, OGFR, OLFM4, OLR1, OMG, ORM1, OSM, OTUD7B, PACS2, PADI2, PAFAH1B3, PAG1, PAGR1, PALM, PALM2AKAP2, PALM3, PARP1, PAXX, PCARE, PCBD1, PCYT2, PDAP1, PDCD5, PDZK1, PFKFB2, PGD, PGLYRP1, PGLYRP2, PHLDB1, PHYKPL, PI16, PIK3AP1, PIK3IP1, PILRB, PINLYP, PKD2, PLA2G1B, PLA2G2A, PLAT, PLAUR, PLB1, PMS1, PODXL2, POLR2F, PON3, PPL, PPP1R2, PPP1R9B, PQBP1, PRDX3, PREB, PRKAR1A, PRKAR2A, PRKRA, PRND, PROK1, PRR4, PRSS2, PRSS8, PRTN3, PRUNE2, PSAP, PSIP1, PSMD1, PSMD9, PSMG3, PTGES2, PTH, PTN, PTP4A3, PTPN1, PTS, PTX3, PXN, RAB44, RAD23B, RALY, RASGRF1, RASSF2, RBFOX3, RBM17, RBM19, RCC1, REEP4, REG1A, REG1B, REG3A, RELT, RET, RETN, RIDA, RIGI, RNASE1, RNASE10, RNASE3, RNASE6, RPL14, RRM2, RRM2B, RSPO1, RSPO3, S100A11, S100A12, S100P, SAFB2, SAMD9L, SART1, SATB1, SCAMP3, SCARA5, SCARB2, SCGB3A2, SCLY, SDC1, SDCCAG8, SEL1L, SEMA3G, SEPTIN8, SERPINA3, SERPINA5, SERPINA9, SERPINB1, SERPINB8, SERPINB9, SERPINI2, SETMAR, SFRP1, SFRP4, SFTPD, SHISA5, SHMT1, SIGLEC1, SIGLEC10, SIGLEC6, SIL1, SIRPB1, SIRT1, SLC13A1, SLC16A1, SLC39A14, SLC39A5, SLMAP, SMAD5, SMARCA2, SMNDC1, SMOC1, SNAPIN, SNCG, SNRPB2, SNX9, SOD1, SOD2, SORBS1, SPINK1, SPINT2, SPOCK1, SPON1, SPON2, SPP1, SPTLC1, SRP14, SRPK2, SSB, SSC5D, SSNA1, ST13, STAT2, STAT5B, STC1, STK11, STK24, STOML2, STX6, SULT2A1, SUOX, SUSD5, SWAP70, TALDO1, TAX1BP1, TBCA, TCN2, TCOF1, TDO2, TDRKH, TF, TFF1, TFF2, TFF3, TFPI2, TGFA, TGFBR3, TGM2, THBD, TIMM8A, TIMP1, TIMP4, TINAGL1, TK1, TMEM132A, TMSB10, TNC, TNFAIP2, TNFRSF10A, TNFRSF10B, TNFRSF10C, TNFRSF11A, TNFRSF12A, TNFRSF14, TNFRSF19, TNFRSF1A, TNFRSF1B, TNFRSF6B, TNFRSF8, TNFSF11, TNFSF13, TNFSF14, TOMM20, TOP1, TOP2B, TOR1AIP1, TP53BP1, TP53I3, TPD52L2, TPMT, TPR, TREM2, TRIAP1, TRIM24, TRIM5, TSHB, TSLP, TSPAN1, TST, TXLNA, TXNDC5, TXNRD1, UBE2L6, UBXN1, ULBP2, USO1, USP25, USP28, UXS1, VAMP5, VCAN, VEGFA, VIM, VIT, VMO1, VNN2, VSIG2, VSIG4, VSTM1, VTI1A, VWA1, VWF, WARS1, WASHC3, WDR46, WFDC2, WWP2, XPNPEP2, XRCC4, YAP1, YTHDF3, ZBP1, ZBTB16, ZBTB17, ZCCHC8, ZFYVE19, ZHX2, ZNF830, ZNRD2, ZP3

Column: SupplementaryFile2.xlsx-Supplemental_Table_12-protein
Genes (76): ACAA1, ACTA2, ACTN2, APEX1, AREG, ARHGEF5, AZU1, BAX, CALCA, CASP7, CCL20, CCL22, CCL3, CCL7, CD177, CDA, CEACAM8, CEBPB, CKAP4, CSTB, CXCL10, CXCL13, CXCL8, EIF4EBP1, FCAR, GDF15, GPR37, HGF, HMOX2, HSPA1A, IFNL1, IL15, IL1RN, IL33R, IL6, IL6R, ILKAP, INSL5, JUN, LAIR1, LGALS9, LIF, MAP2K1, MCEMP1, MMP3, MMP8, MPO, MYL1, MYL11, MYL3, NCF2, NFKBIE, OLFM4, OLR1, OSM, PLA2G1B, PLAUR, PROK1, PTX3, PXN, RAB44, S100A12, SERPINA3, SFRP1, SFRP4, SPP1, SRP14, STAT2, TGFA, TMSB10, TNFRSF10B, TNFRSF1A, TNFRSF1B, TNFSF14, VIM, ZBP1
